Paper: PMC9472610
Gene lists read by software from the paper's tables and supplementary files (Rummagene). Names were converted to human gene symbols, whatever the organism studied; row order is not kept.

Column: jvi.00774-22-s0002.xlsx-Sheet1-Table_S1_IRF1_target_genes_in_the_Molecular_Signatures_Database
Genes (50): PGM5, NT5C3A, RORB, PDCD10, SEMA7A, JKAMP, XRN1, CUL2, CACNB2, F3, DNASE1L3, LTBP2, EMX2, LEMD1, HOXA13, PAX6, IRF9, PPARGC1A, WNT5A, PCDHGC3, PITX1, CGA, TWIST1, DUSP10, ROCK1, MXI1, ATP13A1, ZEB2, BANK1, B2M, TLK2, BBX, CASZ1, RAPGEF6, PRKD2, IFNB1, PITX2, IRS2, ATP1B4, RIMS2, MGAT2, PTPRR, ITGBL1, LSM6, SOX14, NEDD4, NOG, VGLL4, PROX1, BEX3

Column: jvi.00774-22-s0002.xlsx-Sheet1-Unnamed_1
Genes (52): DYRK1A, STX11, CCDC68, RET, DMD, SREK1, SLAMF8, BMP4, TRIM21, SPMIP5, LIF, SYNE2, ISG15, STX17, DLX1, FLT3LG, GLRA1, HPCAL1, GSX1, PPP4R3B, CDH6, SAT1, SZRD1, B3GALT2, CHST11, PBDC1, FGB, TASL, ELOA2, PHF21A, FBXO8, USP18, BCOR, EN1, RMP64, EDC4, EGFL6, PPM1D, RIT1, HOXA10, VGLL3, MITF, SMAD6, NABP2, FAM13C, TERF2IP, DLX4, RMDN3, USF1, NRXN3, BLNK, CNOT4

Column: jvi.00774-22-s0002.xlsx-Sheet1-Unnamed_2
Genes (50): ZNF362, ITGB7, GADL1, SOX11, EIF4A2, BNC2, NETO1, IFNL3, MAP3K11, FNTB, GANAB, FES, ELAVL4, NRAS, TBX1, IRAG2, CEP120, YWHAG, WNT8B, CNTF, ARHGEF6, TLCD5, PKIG, IL9, ASIC2, LMO3, MYL3, KCNE4, BCL11A, PRICKLE2, USP5, NPR3, RNF220, IL6, ABHD16A, MXD3, DGKB, IKZF2, SLC22A17, USP37, MBD6, SORBS1, PEX12, IFNL2, ZNF366, TMPRSS5, GSDMD, L3HYPDH, PSME2, LRP5

Column: jvi.00774-22-s0002.xlsx-Sheet1-Unnamed_3
Genes (52): BST2, IL27, IL11, TUBD1, IL15RA, HOXD9, ASPA, ACIN1, DDIT3, ITPKB, PSMA3, TAPBP, BLK, RELCH, LGI1, CEP44, PLXNC1, IL17RC, GATA3, VAX1, CD200R1, CCL5, RTL9, TGFB3, GATA6, FXYD5, DYNLT1, AAK1, CDKN2A, RPA2, LOX, VAMP3, MICU1, TBCC, PSMB3, PDGFC, PRKCB, CXCL10, HLA-C, CA10, PTMA, XAF1, OTX1, LMO4, NUFIP2, XPO4, MDGA2, TIA1, HLX, TRMT112, SMIM14, CXCL11

Column: jvi.00774-22-s0002.xlsx-Sheet1-Unnamed_4
Genes (51): CSTF3, RIGI, TMBIM4, DLG1, PAX3, ATF3, ZMAT2, ELK4, PSMB9, SALL2, DIO2, MS4A1, LSR, DOCK9, AXIN1, KLHDC7A, RUNX1T1, SHANK2, NCAM2, HOXA6, TRIM8, CSAD, KYNU, PSMB8, PRDX5, PAX2, RBM39, COL9A1, TFEC, HOXB6, EPAS1, SLC25A14, KARS1, ZBED5, FOXA1, TOGARAM2, AKIRIN1, HDAC4, DTX3L, TMEM108, ARHGAP5, HOXB7, EPYC, NAPB, E2F3, PCGF5, H4C7, EPN2, SLC22A25, TRPM3, PLEKHB1

Column: jvi.00774-22-s0002.xlsx-Sheet1-Unnamed_5
Genes (52): PSMB10, SKP1, NCOA1, CIITA, TMEM229B, ZPBP2, SKAP1, SLC4A2, KANK4, TNRC6A, NDN, ESR1, PCDH9, SCOC, PUM3, AMER1, FIGN, UBD, DEPDC7, PIGV, NFIX, LRRC39, LDB1, CDK6, COL4A2, FEZF2, LCOR, ZSCAN2, SH3BGRL, AGBL2, NR3C2, KDM3A, PRDM16, KPNA3, EDA, RSF1, PTGR3, PIGR, LDB2, CREB1, PRKD3, EGR2, FEV, PARP9, CD40LG, TNFSF13B, BMF, COL4A1, GNAO1, PRDM10, EHD1, TAP1

Column: jvi.00774-22-s0002.xlsx-Sheet1-Unnamed_6
Genes (52): YRDC, PIAS1, ZBTB18, MED13, RIOK3, ATP2C1, AAMDC, MEGF11, LAMC1, HOXD13, CALD1, LIN28A, PRMT3, CDX1, PLS1, LUC7L3, OR3A2, CD37, SIPA1L1, RRAGC, MSX1, GPBP1L1, NFAT5, RBCK1, HLA-DQA1, STAG1, RCOR1, TUG1, RPS19, TRAPPC13, CD53, DSPP, ADORA3, RAD1, PHOX2B, CCR7, MARCHF1, ERBB2, ATP2B1, ENPP6, KLF6, MEF2C, FLI1, CYRIA, CALU, ZNF385A, DCDC1, GRID2, PITX3, DDX17, SLC12A7, CNIH1

Column: jvi.00774-22-s0002.xlsx-Sheet1-Unnamed_7
Genes (50): KIF3A, FOXG1, ZBTB37, BNIPL, MAB21L1, SNTB2, SIK3, SEMA5B, HGF, MAB21L2, PPP1R12C, P4HA1, ARAP1, NUB1, EPS8, MMP13, EZR, BMP5, OTP, PAIP2, CSRNP2, DPP10, CACNA1C, ADAM23, GUCY2C, RNF31, VAMP8, STX16, VDAC2, TYROBP, BRD9, ESRRG, ZMPSTE24, SERPINI1, PYM1, RAC1, TENT4B, TNFRSF19, TCF15, TYR, PCDHB1, ACSS2, ZRANB1, WASF2, ZBTB20, LY86, QKI, ATP6V0D1, DLG2, MBNL1

Column: jvi.00774-22-s0002.xlsx-Sheet1-Unnamed_8
Genes (51): IL18BP, FCGR2B, TRIM23, JARID2, MSS51, HSCB, HOXB4, TTC17, CBX3, ADAM15, USP32, LYSMD2, UGGT1, TBX6, C1orf122, HNRNPA2B1, PDZRN4, LSP1, LMX1A, SCRT2, FGF12, HTR3B, DDX39B, SIM1, CTSS, CTNND2, SNAI1, NHLH2, CIAO2B, ZSCAN20, DGKA, GFRA3, FOXN3, OSM, ELMO3, NDC1, FCGR2C, GFI1, ZNF296, SGK1, THRB, TAPBPL, NKX2-1, SLC26A6, DAPP1, RPL23, TRIP13, SKIDA1, NLK, CES2, GPR65
